Paper: PMC11180182
Gene lists read by software from the paper's tables and supplementary files (Rummagene). Names were converted to human gene symbols, whatever the organism studied; row order is not kept.

Column: 41467_2024_49386_MOESM4_ESM.xlsx-Figure_4c-Figure_4c
Genes (6): GSTP1 CA9 ABCC2 ABCG2 SLC2A1 KDR

Column: 41467_2024_49386_MOESM4_ESM.xlsx-Figure_6e-Figure_6e
Genes (8): GSTP1 VEGFA MMP9 SLC2A1 ABCB1 CA9 ABCC2 CD44

Column: 41467_2024_49386_MOESM4_ESM.xlsx-Figure_S10-Figure_S10
Genes (9): ABCB1 VEGFA MMP9 SLC2A1 ABCC2 AFP CA9 GSTP1 CD44
